Paper: PMC10088045
Gene lists read by software from the paper's tables and supplementary files (Rummagene). Names were converted to human gene symbols, whatever the organism studied; row order is not kept.

Column: pr2c00392_si_002.xlsx-Supplementary_Table_S1-Unnamed_1
Caption: pr2c00392_si_002.xlsx
Genes (39): EPCIP, C6orf52, CRYGN, CEACAM19, C22orf31, ZFAND4, ANKRD61, GNRH2, TRIM73, TRIM61, EBLN2, IGIP, GPR63, SMIM17, LEKR1, C12orf76, CYB5R5, METTL24, POU2AF2, RNF215, CTXN1, C1orf54, KIF25, PRICKLE4, MRO, QRFP, STRC, SEM1, RGL4, TTLL3, LRRC75B, RNF212, PROX2, GVQW3, RERGL, ZNF793, CYYR1, ZNF582, FAM110D

Column: pr2c00392_si_003.xlsx-Supplementary_Table_S2-Unnamed_1
Caption: pr2c00392_si_003.xlsx
Genes (17): GPR63, SEM1, FAM110D, TRIM61, MRO, STRC, ZNF793, RNF215, ANKRD61, QRFP, RERGL, TTLL3, ZNF582, PROX2, TRIM73, CTXN1, LEKR1
